Source: Rummagene, which extracts columns of genes from supplementary tables. Genes are given as human symbols even where the study used another organism, and not in the table's order.

Genes (29): BRCA2, RAD21, MSH2, TBX3, NOTCH3, PTPRO, MAP3K1, ZNF703, ROS1, KDM5A, NSD3, CDK12, PIK3C2B, PTEN, MSH6, NOTCH1, GATA3, NKX2-1, CCND1, FANCA, MYC, TP53, RB1, PIK3CA, PTCH1, ERBB2, APC, FGFR1, BTG2
Column: Table_1.docx-0-high_frequency_mutation_gene_breast_cancer_subtype

Paper: PMC10878167
